Paper: PMC3385430
Source: Rummagene, which extracts columns of genes from supplementary tables. Genes are given as human symbols even where the study used another organism, and not in the table's order.

Column: ehp.1104304.nxml--Unnamed_8
Caption: with the same sequence, leaving 12 SNPs that were unique genic or intergenic sequences (**Table 2**)  SNP variants and genes associated with the skin NKA levels and the significant covariates affecting naphthalene exposure in the fuel-cell maintenance workers as identified by GWA and multiple linear regression modelsWDPCPNRXN1SNED1BBX, CD47RPL6P18, NRSN1PARK2RPS6KA2MSRAPITRM1, KLF6SORCS, ADD3TMEM132CZNF536, TAF2GL
Genes (7): MSRA, NRXN1, PRKN, RPS6KA2, SNED1, TMEM132C, WDPCP
